Paper: PMC7405634
Gene lists read by software from the paper's tables and supplementary files (Rummagene). Names were converted to human gene symbols, whatever the organism studied; row order is not kept.

Column: ol-20-04-11888.nxml--Unnamed_0
Caption: top 10 gene mutation frequencies in the MMR gene mutation group were significantly increased (**Table III**)  Top 10 genes with the highest frequency between the MMR gene mutation and wild-type groupsGeneKMT2DNOTCH1CREBBPRNF43NOTCH3KMT2CARID1BARID1APTPRSGLI1
Genes (10): ARID1A ARID1B CREBBP GLI1 KMT2C KMT2D NOTCH1 NOTCH3 PTPRS RNF43
